Paper: PMC10317840
Gene lists read by software from the paper's tables and supplementary files (Rummagene). Names were converted to human gene symbols, whatever the organism studied; row order is not kept.

Column: 41375_2023_1908_MOESM4_ESM.csv--Unnamed_1
Caption: extract the top 100 hub genes in each module (Fig. 5A and Supplementary Table **4**)  Supplementary Table 4
Genes (98): GNG2, NDUFAF8, TFRC, PRDX6, C6orf62, GOT2, FKBP1A, HLA-C, PTEN, GSTO1, NIBAN3, PPP2R5C, GID8, MYBL2, IPO5, H2AC21, S100A6, SOD2, SEC62, TMEM154, CINP, PSMB9, MAPRE1, CD99, EIF3G, TYMS, USP14, RABGAP1L, MAP4K4, RRM2, HSP90AA1, AP1S2, YWHAQ, FCMR, SMYD2, PELI1, OXCT1, PSMB8, FTH1, ACTG2, NDUFAF3, NIN, C12orf75, HIF1A, RAB9A, TMSB4X, HCK, CHST2, STT3B, CTPS2, OSGEP, SETD3, STK4, FCRL3, RASSF2, PTPN1, RBBP7, UBE2V1, CD72, STAT3, ADORA2A, PSMF1, TNFRSF13B, RPN2, MPEG1, PSMG1, MCM8, BEX3, NOL7, RAP1A, WSB1, VIM, UCP2, PIM2, FABP5, NCOA3, CRLS1, IFI27L2, SYAP1, TIMM8B, FBXW7, DHRS9, AHR, PLP2, SIPA1L3, GINS1, CTSZ, RIPOR2, GTPBP6, B4GALT1, HSPA8, NMRAL1, TMEM256, EIF2S3, DEK, NPM3, CTDSP2, BMI1

Column: 41375_2023_1908_MOESM4_ESM.csv--Unnamed_4
Caption: extract the top 100 hub genes in each module (Fig. 5A and Supplementary Table **4**)  Supplementary Table 4
Genes (94): CD79A, MIF, EIF4B, SEM1, SLC38A1, H2BC15, H4C3, PHB2, FOXP1, CTSH, H2BC5, RAB35, CYB5R3, H4C5, PYM1, TES, RASSF6, ZNF92, LYPLAL1, PABPC1, GTF2I, SLC2A5, H2AC7, ARF1, H3C10, ATF7IP, FKBP5, ARPC3, HDAC7, CDCA3, H4C8, SQSTM1, UBB, ARHGDIB, H2BC11, ACTR3, MTPN, PTPN7, ARMCX2, TOMM6, NDUFA12, RHBDF2, GSTP1, SEPTIN6, ATP2A3, UBE2C, RNF187, ATP5MG, COX6C, HSPE1, SLC25A3, TROAP, BUD23, LGALS3, CXCR4, VOPP1, DEGS1, CD70, CD74, ABLIM1, H2BC14, HMGB1, H4C6, LSP1, TP53, JCHAIN, BCL7A, PAPSS1, H2BC17, CORO1A, H2AC4, CD79B, ORAI1, SHMT2, H3C11, OAZ1, TCL1A, CYCS, CBX5, H2AC11, RAC2, PFDN5, LSM5, SYNGR2, AIDA, ERH, H2AC8, TMBIM6, H1-5, STRAP, ALDH2, VPREB3, S100A4, H3C8
